Paper: PMC10941601
Source: Rummagene, which extracts columns of genes from supplementary tables. Genes are given as human symbols even where the study used another organism, and not in the table's order.

Column: CTM2-14-e1607-s001.xlsx-AAV_RnD_2024-Gene
Genes (107): ABCA4, ABCB11, ABCB4, AIPL1, ANO5, APOE, ARSA, ASPA, ASS1, ATP7B, ATP8B1, ATXN2, B4GALNT2, BAG3, BEST1, C9orf72, CAPN3, CDKL5, CEP290, CFTR, CHM, CLN3, CLRN1, CNGA3, CNGB3, CYP21A2, CYP46A1, CYP4V2, DDC, DMD, DMPK, DYSF, F8, FKRP, FXN, GAA, GAD1, GALC, GAN, GBA1, GBA2, GDE1, GDNF, GJA1, GJB2, GLA, GLB1, GNAO1, GRN, GUCY2D, HEXA, HMBS, HTT, IDS, IDUA, IFNB1, LAMP2, LDLR, LGI1, LPL, MC4R, MECP2, MMUT, MT-ND4, MTM1, MYBPC3, MYO7A, NGF, NPC1, NR2E3, NTF3, OPA1, OTC, OTOF, PAH, PKP2, PLA2G6, PPT1, RAB1A, RHO, RORA, RPE65, RPGR, RS1, SERPINA1, SGCA, SGCB, SGCG, SGSH, SLC13A5, SLC3A1, SLC6A3, SMN1, SMN2, SNCA, SOD1, STRC, STRIT1, TERT, TFEB, TPP1, TSC1, TSC2, UBE3A, UGT1A1, UPF1, USH2A

Column: CTM2-14-e1607-s002.xlsx-Лист1-Gene
Genes (7): APOE, DMD, DMPK, HTT, LGI1, SNCA, SOD1

Column: CTM2-14-e1607-s003.xlsx-Лист1-Gene
Genes (13): ABCA4, ATP7B, CEP290, CFTR, DMD, DYSF, F8, HTT, MYO7A, OTOF, STRC, TSC2, USH2A
